Source: Rummagene, which extracts columns of genes from supplementary tables. Genes are given as human symbols even where the study used another organism, and not in the table's order.

Genes (54): ACP5 AMER1 BLTP1 CCNK CHD4 CTSK CUL4B CWC27 DHCR24 DNMT3A DOCK6 DYNC2I1 EED FGFR2 FGFR3 FMR1 GJA1 GLB1 GLI3 GPC4 HBB HERC1 HRAS IFIH1 IFT74 INPP5E KDM1A KIF7 L1CAM LBR LZTR1 MAN2B1 MTOR MVK MYMK NFIA NFIX NLRP3 NSD1 P4HB PCGF2 POC1A POLR3A PTCH1 PTEN RIGI RNF125 SERPINH1 SHANK3 SNX14 TCF20 TMEM216 USP18 ZBTB20
Column: ijms-25-05567.nxml-Table_2-Causes_Mutations

Paper: PMC11122644
